Paper: PMC10728008
Gene lists read by software from the paper's tables and supplementary files (Rummagene). Names were converted to human gene symbols, whatever the organism studied; row order is not kept.

Column: CAS-114-4622-s005.xlsx-Sheet1-gene_name
Caption: designed for muscle‐invasive bladder cancer to classify tumors into “luminal and basal” phenotypes (Table **S3**)  Table S3  Click here for additional data file
Genes (48): FBP1, FUS, MT2A, SCNN1B, MSN, VGLL1, PLEKHG6, PRKCD, RAB15, SPINK1, GDPD3, PDGFC, PALLD, SEMA5A, RNF128, TRAK1, MT1X, CHST15, PPARG, FAP, SLC9A2, GAREM1, BHMT, TBX2, GATA3, ALOX5AP, ADIRF, GPD1L, GLIPR1, TMPRSS2, TMEM97, PRRX1, FAM174B, CAPN5, PPFIBP2, CYP2J2, CDK6, UPK2, TOX3, SCNN1G, CYP4B1, HMGCS2, SLC27A2, UPK1A, AHNAK2, EMP3, TUBB6, CD14
